Paper: PMC10266782
Gene lists read by software from the paper's tables and supplementary files (Rummagene). Names were converted to human gene symbols, whatever the organism studied; row order is not kept.

Column: jci-133-165510-s058.xlsx-Sheet2-Unnamed_7
Caption: Supplemental table 3
Genes (17): RUNX1, TET2, NPM1, IDH1, NF1, FLT3, KIT, NRAS, IDH2, ASXL1, NOTCH1, DNMT3A, ETV6, KRAS, EZH2, WT1, BRAF
